Paper: PMC8393984
Source: Rummagene, which extracts columns of genes from supplementary tables. Genes are given as human symbols even where the study used another organism, and not in the table's order.

Column: biomedicines-09-01002.nxml--Content_of_Cytokines_in_Liver_of_Control
Caption: CCL20 but not IL-17 and CX3CL1 levels present at two weeks of liver damage (**Table 4**)  Effects of treatment with rifaximin on the changes in plasma cytokines at 2 and 4 weeks of liver damageTNF-αIL-4IL-10TGF-βCX3CL1
Genes (6): IL15 IL4 IL17A IL6 IL18 IL10
